Source: Rummagene, which extracts columns of genes from supplementary tables. Genes are given as human symbols even where the study used another organism, and not in the table's order.

Genes (10): C6, C12orf57, C3, C9, HMX1, C5, C7, RLN2, C4A, C2
Column: mmc2.pdf-4-Unnamed_1

Paper: PMC12166800
